Paper: PMC11789141
Gene lists read by software from the paper's tables and supplementary files (Rummagene). Names were converted to human gene symbols, whatever the organism studied; row order is not kept.

Column: jp4c04915_si_001.pdf-1-atom_label
Genes (6): C2, C4A, C3, C5, C7, C6

Column: jp4c04915_si_001.pdf-2-O; jp4c04915_si_001.pdf-3-O
Genes (7): FUT1, C4A, C7, C2, C3, C5, C6
